Source: Rummagene, which extracts columns of genes from supplementary tables. Genes are given as human symbols even where the study used another organism, and not in the table's order.

Genes (1134): AAMP, AARS1, ABCB10, ABCC5, ABCD3, ABCE1, ABCF3, ABR, ACAA2, ACACA, ACAP2, ACAT2, ACOT9, ACSL4, ACSS1, ACSS2, ACTN1, ADGRG1, ADH5, ADK, ADNP, ADSL, ADSS2, AFAP1L2, AFDN, AGFG1, AGPS, AGR2, AGRN, AHDC1, AHNAK, AHNAK2, AIDA, AIP, AK3, AK6, AKAP12, AKAP13, AKR1A1, AKR1B10, AKR1C1, AKR1C2, AKT3, ALDH16A1, ALDH1B1, ALDH6A1, ALDOA, ALDOC, ALOX5, AMOTL1, AMOTL2, ANKRD17, ANKRD28, ANP32E, ANXA1, ANXA3, ANXA5, ANXA6, ANXA7, AP3D1, APEH, APOOL, APP, APRT, ARFGAP1, ARFGAP2, ARHGAP1, ARHGAP35, ARHGDIA, ARHGEF1, ARHGEF16, ARHGEF18, ARHGEF2, ARHGEF28, ARID1A, ARID4B, ARMCX3, ARPC4, ARPP19, ASAP2, ASL, ASPSCR1, ASS1, ATG3, ATG4B, ATG7, ATIC, ATL2, ATOX1, ATP5F1A, ATP5F1B, ATP5F1C, ATP5F1D, ATP5MF, ATP5MG, ATP5PB, ATP5PD, ATP5PF, ATP5PO, ATP6V0D1, ATXN2, B2M, B3GAT3, BAG3, BASP1, BAZ1A, BCAM, BCAP31, BCAR1, BCAR3, BCAT1, BCAT2, BCKDHB, BCL2L12, BCL2L13, BCS1L, BIN1, BKGD, BLVRA, BLVRB, BMS1, BOD1L1, BOLA2, BPTF, BRI3BP, BRIX1, BROX, BST2, BTF3L4, BZW1, C11orf68, C1QBP, C1orf116, CAD, CALR, CAMK2D, CAP1, CAPN1, CAPN2, CAPNS1, CAPRIN1, CARHSP1, CARS1, CASP8, CAST, CAT, CBFB, CC2D1A, CCDC22, CCDC6, CCDC86, CCNH, CCZ1, CD109, CD2AP, CD44, CD55, CD59, CDA, CDC42BPB, CDCP1, CDK5, CDV3, CEP131, CEP170, CERS2, CGN, CHCHD2, CHCHD5, CHD1, CHD3, CHEK2, CHID1, CHLSN, CHMP2A, CHMP4A, CHMP4B, CHMP5, CIAO2B, CLASP2, CLIC1, CLIC3, CLIC4, CLIP1, CLPTM1, CMBL, CMPK1, CNBP, CNN3, CNP, COA6, COASY, COLGALT1, COMMD9, COMT, COPB2, COPG1, COPS8, COPZ1, CORO1B, COTL1, COXFA4L3, CPD, CPPED1, CRABP2, CRELD2, CRIM1, CRIP1, CRIP2, CRK, CRKL, CRYZ, CSRP1, CSTB, CTCF, CTDP1, CTPS1, CTSD, CTSH, CTSZ, CTTN, CUTA, CYB5A, CYB5B, CYP4F11, CYRIA, CYRIB, DBT, DCAF1, DCAF13, DCAF8, DCPS, DCXR, DDAH1, DDAH2, DDR1, DDX10, DDX18, DDX21, DDX5, DDX51, DDX56, DEK, DENR, DFFA, DHRS3, DHX15, DHX9, DIABLO, DLAT, DMAC1, DMAP1, DNAAF5, DNAJB1, DNAJB12, DNAJB6, DNAJC3, DNM2, DNMT1, DNPEP, DNTTIP2, DOCK6, DOHH, DPF2, DPM3, DPP3, DPP9, DPYSL2, DUS1L, DUT, DYNC1I2, DYNLRB1, DYNLT1, EAPP, ECE1, EEF1A1, EEF1A2, EFL1, EGFR, EHBP1L1, EHD1, EHD4, EHMT2, EIF2B1, EIF2B4, EIF2B5, EIF3F, EIF3L, EIF4A2, EIF4G3, EIF4H, EIF5, ELMO3, ELP1, EMC3, EMC8, EMC9, EML2, ENDOD1, ENO1, ENO2, ENOPH1, ENSA, EP400, EPB41L1, EPHX1, EPN1, EPS8, EPS8L2, ERAP2, ERGIC2, ERGIC3, ERO1A, ERO1B, ERRFI1, ESD, ESF1, ESRRA, EXOC4, EZR, F11R, FAH, FAM107B, FAM114A1, FAM20B, FAM241A, FANCI, FASN, FBL, FBP1, FBXO2, FDPS, FECH, FERMT1, FERMT2, FHL2, FHOD1, FKBP1A, FLAD1, FLNC, FLOT1, FLOT2, FLYWCH2, FOXK1, FRG1, FRK, FRMD8, FRYL, FTH1, FTL, FUCA1, FYCO1, G6PD, GAK, GALE, GALNT1, GALNT2, GALNT6, GAPVD1, GARS1, GART, GATAD2A, GATD1, GBA1, GCK, GCN1, GDE1, GDI1, GDI2, GFPT1, GFPT2, GGH, GGPS1, GLA, GLB1L2, GLO1, GLRX, GLTP, GMDS, GMPPA, GMPR2, GNA13, GNAS, GNB1, GNB1L, GNG10, GNG5, GNL1, GNPAT, GOLGA5, GOLIM4, GOLM1, GOLPH3L, GOLT1B, GOT1, GPATCH4, GPC1, GPX1, GRHPR, GRIPAP1, GRK2, GRPEL2, GSDMD, GSK3B, GSPT1, GSS, GSTM3, GSTO1, GTPBP1, GYS1, H2BC13, HACL2, HAT1, HBS1L, HCCS, HDDC2, HDHD5, HEBP2, HELZ2, HEXA, HGS, HINT1, HINT2, HIP1R, HLA-A, HLA-C, HMBS, HMGA2, HMGCS1, HNRNPA1, HNRNPC, HNRNPM, HOMER3, HOOK2, HPRT1, HS1BP3, HSD17B4, HSPA4L, HSPB1, HSPBP1, HSPH1, HTATIP2, HYOU1, HYPK, IARS1, IDI1, IFT27, IGF2BP2, IGF2R, IL18, IL6ST, ILKAP, IMP3, INTS13, INTS9, IPO7, IQGAP1, IRS2, ISOC2, IST1, ISYNA1, ITPA, JPT2, KDELR1, KDSR, KIF14, KIF22, KIF23, KIF4A, KIF5B, KIFC1, KLC1, KLK6, LAMA5, LAMB1, LAMC1, LAMTOR2, LAMTOR3, LAMTOR4, LARP4B, LARP7, LBR, LCN2, LGALS1, LGALS3, LIG1, LIMCH1, LIMD1, LLPH, LMNA, LMNB1, LMO7, LPCAT2, LPP, LRBA, LRP1, LRPAP1, LRRC47, LTA4H, LTBP3, LUZP1, LY6D, LYPLA2, LYRM7, M6PR, MAFF, MAGED2, MAIP1, MANF, MAP1S, MAP2K1, MAP2K2, MAP3K20, MAP4, MARS2, MBD2, MBOAT7, MCM2, MCM3, MCM3AP, MCM4, MCM5, MCM6, MCM7, MCTS1, MDGA2, MDH1, ME2, MEAK7, MED28, MEMO1, MET, METAP2, MICAL3, MICALL2, MIOS, MISP, MKI67, MMAB, MMS19, MOCS3, MORF4L1, MRI1, MRPL11, MRPL12, MRPL15, MRPL20, MRPL22, MRPL28, MRPL30, MRPL47, MRPS16, MRPS31, MSN, MT-CO2, MT-ND1, MTAP, MTG1, MTPN, MVB12A, MVD, MVK, MVP, MYBBP1A, MYDGF, MYH10, MYH9, MYL12A, MYO18A, MYO1B, MYO1E, MYO9B, NAA10, NAA15, NAA25, NAMPT, NANS, NAPG, NAXD, NAXE, NCAPD2, NCAPG, NCAPH, NCEH1, NDRG1, NDRG3, NDUFA12, NDUFA13, NDUFB5, NDUFS3, NECAP2, NECTIN4, NEDD8, NEK9, NENF, NF1, NF2, NFAT5, NFKB1, NFKB2, NFU1, NGDN, NHERF1, NHLRC2, NIBAN2, NIFK, NIPBL, NIPSNAP1, NIPSNAP3A, NKAP, NKRF, NLE1, NMD3, NMT1, NOC3L, NOL12, NOL3, NOL8, NONO, NOP14, NOP2, NOTCH2, NPEPL1, NPEPPS, NPLOC4, NQO1, NR0B1, NR3C1, NRBP1, NSA2, NSFL1C, NT5C, NTMT1, NTPCR, NUBP1, NUBP2, NUBPL, NUCLEOLIN, NUDCD2, NUDT4B, NUDT5, NUDT6, NUMB, NUP210, NUP37, NUTF2, NXN, OAS2, OAS3, OAT, OBSL1, OGA, OGFR, OLR1, OS9, OSBP, OSBPL2, OSMR, OSTF1, OVCA2, OXA1L, OXSR1, P2RX4, P4HA1, PACSIN2, PAF1, PAFAH1B2, PAIP1, PAK1, PAK2, PALM2AKAP2, PARK7, PARP4, PATJ, PCM1, PDCD2L, PDCD5, PDIA3, PDIA5, PDLIM2, PDLIM5, PDLIM7, PDP1, PDXK, PEBP1, PEPD, PERP, PES1, PFDN5, PFKM, PFKP, PFN2, PGAM1, PGD, PGK1, PGLS, PGM3, PGP, PHB1, PHB2, PHGDH, PHIP, PHKA1, PHLDB2, PIH1D1, PIK3C3, PIN1, PIP4K2C, PIR, PITHD1, PITPNA, PITPNB, PKM, PLCB3, PLD1, PLEKHA5, PLIN3, PLOD2, PLOD3, PLP2, PLPBP, PLSCR3, PLXNA2, PMVK, PNN, PNP, PNPLA4, PNPLA6, PNPO, POLB, POLD3, POLDIP2, POLR1A, POLR2H, POP1, PPAN, PPFIBP1, PPIA, PPIL4, PPM1F, PPP1R12C, PPP1R13L, PPP1R14B, PPP1R18, PPP1R7, PPP4R1, PPP4R3A, PPP6R1, PPT1, PRCC, PRDX2, PRDX5, PREP, PRKAA1, PRKAG1, PRKCA, PRKCD, PRKRA, PRMT5, PRNP, PRPSAP1, PRR12, PRRC1, PSAP, PSCA, PSMA3, PSMA4, PSMB2, PSMB8, PSMC2, PSMD10, PSMD13, PSMD8, PSME3, PSMF1, PSMG1, PSPC1, PSPH, PTGR1, PTK2, PTPMT1, PTPN11, PTPN12, PTPN23, PTPRF, PUDP, PUM1, PUS7, PVR, PXN, PYCR1, PYGB, PYGL, QDPR, QNG1, QTRT1, RAB12, RAB31, RAB3GAP1, RAB43, RAB8A, RABGAP1, RACGAP1, RAD23A, RAD23B, RAD50, RANBP1, RANGAP1, RASA1, RBCK1, RBM10, RBM12, RBM17, RBM26, RBM27, RBM3, RBM4, RBMX, RCN2, RDH11, REEP5, RELA, REPS1, REXO2, RFC1, RHEB, RIC8A, RIF1, RIGI, RIMOC1, RIOX2, RNASET2, RNF113A, RNF114, RNF2, RNF20, RNF213, RNF214, RNF31, RNF40, RNH1, RPL11, RPL18, RPL18A, RPL19, RPL23A, RPL24, RPL27, RPL37A, RPL38, RPL6, RPLP1, RPS18, RPS19BP1, RPS20, RPS23, RPS24, RPS25, RPS6KA1, RPS8, RPS9, RRAS2, RRP1B, RSL1D1, RTN4, RUFY1, S100A11, S100A16, S100P, SACM1L, SAFB2, SAMD9, SAR1A, SAR1B, SBDS, SCAF11, SCAMP3, SCEL, SCML2, SCO2, SCPEP1, SCYL1, SDAD1, SDC1, SDC4, SDCBP, SDF2, SDF4, SEC14L2, SEC16A, SEC23A, SEC23B, SEC24A, SEC24C, SEC24D, SEC31A, SEPTIN6, SERPINB1, SERPINB5, SERPINH1, SF3B5, SF3B6, SFN, SFSWAP, SFXN1, SFXN2, SFXN3, SH3BGRL3, SH3KBP1, SH3PXD2B, SHC1, SKIC3, SLC16A4, SLC1A5, SLC25A4, SLC27A4, SLC2A1, SLC2A3, SLC3A2, SLC7A5, SLK, SMARCA1, SMARCA4, SMARCC1, SMARCD2, SMARCE1, SMC2, SMC3, SMC4, SMIM12, SMS, SNAPIN, SNRNP70, SNRPA1, SNRPB2, SNRPE, SNRPN, SNU13, SNX9, SOAT1, SOD1, SORD, SP100, SPAG9, SPOUT1, SPRY4, SRGAP2, SRM, SRP19, SRP54, SRP72, SRPK1, SRSF10, SRSF11, SRSF5, SSH3, ST14, STAM, STAMBP, STAT1, STAT3, STEAP3, STEAP4, STIP1, STK10, STK3, STK4, STOM, STT3A, STT3B, STX7, SULT2B1, SUMF2, SUZ12, SYK, TAF5, TALDO1, TAOK3, TAP2, TARS1, TBC1D10A, TBC1D24, TBC1D4, TBCE, TERF2IP, TES, TFG, TFPI2, TFRC, TGFBR1, TGM2, THEM6, THOC6, TIGAR, TIMM13, TIMM23, TIMM44, TIMM8B, TIMM9, TK1, TKFC, TLN1, TMA16, TMED1, TMED8, TMED9, TMEM11, TMEM126A, TMEM205, TMEM263, TMEM40, TMEM41B, TMEM43, TMOD3, TMPO, TMSB4X, TMTC3, TMX1, TMX3, TNPO2, TOP2A, TOR1AIP1, TOR1AIP2, TP53, TP53BP2, TPD52, TPD52L2, TPM3, TRADD, TRAF2, TRIM33, TRIO, TRIP10, TRIP11, TRIP12, TRIP4, TRIP6, TRMT61A, TRPM4, TSEN15, TSEN34, TSG101, TSPAN6, TTC1, TTLL12, TUBA1C, TUBAL3, TUBB3, TUBB6, TUBB8, TUBGCP3, TUFT1, TWF2, TXNL1, UACA, UBA3, UBA6, UBE2E3, UBE2G2, UBE2L3, UBE2V1, UBQLN4, UBR4, UBR5, UBXN1, UBXN6, UCHL1, UCHL3, UCHL5, UHRF1, UMAD1, UNC13D, UNG, UPP1, UQCC1, UQCR10, UQCRFS1, UROD, USO1, USP14, USP36, USP47, USP5, USP9X, UTP15, UTP4, VAC14, VASP, VCL, VPS33A, VPS33B, VPS45, VPS4A, VPS50, VPS52, VRK2, VTA1, WAC, WAPL, WARS1, WASHC2A, WASHC2C, WASHC5, WDHD1, WDR11, WDR6, WNK1, XIAP, XPO7, XPOT, XRN2, YAP1, YARS1, YIF1B, YME1L1, YTHDC1, YTHDF2, YWHAZ, ZC3H11A, ZCCHC9, ZDHHC13, ZDHHC5, ZFAND1, ZNF185, ZNF384, ZNF460, ZNF574, ZNF593, ZNF598, ZNF687, ZNHIT6, ZNRD2, ZPR1, ZYX
Column: 42003_2022_3111_MOESM5_ESM.xlsx-PC-9GROR_vs_PC-9GR_DEGs-Gene_name
Caption: mass-spectrometry-based quantitative proteomics to quantify protein expression in PC-9GR cells and PC-9GROR cells (Fig. **2**)  Supplementary Data 2

Paper: PMC8866396
